Source: Rummagene, which extracts columns of genes from supplementary tables. Genes are given as human symbols even where the study used another organism, and not in the table's order.

Genes (7): FGF2, IDO1, IL10, IL13, IL6, IL7, TNF
Column: szaf068.nxml-Table_1-Gene

Paper: PMC12784198
